Paper: PMC13224649
Gene lists read by software from the paper's tables and supplementary files (Rummagene). Names were converted to human gene symbols, whatever the organism studied; row order is not kept.

Column: 12916_2026_4868_MOESM2_ESM.xlsx-Significant_CpG_sites-Gene
Genes (1786): A4GALT, AANAT, AARD, ABAT, ABCB9, ABCC8, ABHD15, ABHD16A, ABHD6, ABR, ACAP2, ACER2, ACKR3, ACOT7, ACOX2, ACTN1, ACTN3, ACTR2, ACY1, ACY3, ADAM29, ADAMTS2, ADAMTS9, ADAMTSL4, ADAP1, ADARB2, ADCK1, ADPRHL1, ADPRM, ADTRP, AGAP1, AGFG1, AGO2, AGPAT3, AHCYL1, AICDA, AIMP1, AK2, AKAP13, AKAP19, AKAP7, AKAP8L, AKIP1, AKR1B15, ALDH1A3, ALDH2, ALDH3A1, ALDH3B2, ALG14, ALLC, ALOX5, ALS2, AMIGO3, AMPD3, AMT, AMZ1, AMZ2, ANAPC7, ANG, ANKFY1, ANKMY1, ANKRD11, ANKRD27, ANKRD34B, ANKRD39, ANKRD42, ANKS1A, ANKS1B, ANKS3, ANLN, ANO6, ANP32B, ANXA2, AP2A2, AP2M1, AP3B1, AP4M1, APBB2, APC2, APLNR, APOC3, ARCN1, ARF1, ARFGEF1, ARFGEF3, ARHGAP20, ARHGAP40, ARHGDIA, ARHGEF10, ARHGEF12, ARHGEF17, ARHGEF3, ARHGEF7, ARL15, ARL4C, ARL6IP1, ARL9, ARMC5, ARMC8, ARMC9, ARMH4, ARPP19, ARRDC2, ARTN, AS3MT, ASB1, ASCC2, ASCL2, ASIC2, ASPG, ASPH, ATF2, ATF3, ATG101, ATG4B, ATL3, ATOH8, ATP11A, ATP13A4, ATP1A1, ATP5F1A, ATP6V1C1, ATP6V1E1, ATP8A2, ATXN7L1, AURKB, AVPR1A, AZU1, B3GALT4, B3GNT9, B4GALT7, B9D1, BAALC, BAG6, BANP, BARHL2, BBOX1, BCAS4, BCKDK, BCL11B, BCL2, BCL2L1, BGLAP, BLK, BMAL2, BMP2K, BMPER, BMPR1A, BOC, BPHL, BST2, BSX, BTBD18, BTBD7, BTBD8, BTC, C10orf95, C11orf16, C12orf43, C1QTNF7, C1S, C1orf122, C1orf185, C1orf198, C2, C21orf91, C22orf39, C2CD2L, C2CD4A, C2orf78, C3orf18, C5AR1, C8A, C9orf153, CABLES1, CABP7, CACNA2D3, CADM1, CALCA, CALCB, CALM3, CALML4, CAMK2B, CAMTA1, CAND2, CANT1, CAP1, CAPN2, CAPN5, CAPN8, CAPS2, CARD18, CARMIL2, CARTPT, CASKIN1, CASKIN2, CASP14, CASQ2, CASTOR1, CASZ1, CATSPERT, CBFA2T2, CBFA2T3, CBLL1, CBX2, CBX6, CBX7, CCDC110, CCDC13, CCDC146, CCDC150, CCDC175, CCDC57, CCDC61, CCDC62, CCDC8, CCDC85C, CCDC88B, CCDC9B, CCHCR1, CCL24, CCN2, CCNB1, CCND2, CCNG1, CCNY, CCR8, CCSAP, CD164L2, CD200R1L, CD38, CD46, CD47, CD6, CD81, CD86, CD9, CDADC1, CDC25C, CDC37, CDC42BPB, CDH11, CDH23, CDH3, CDH7, CDIP1, CDK11B, CDK15, CDK18, CDK19, CDK4, CDK5, CDKL1, CDKN1A, CDYL, CEACAM7, CEBPA, CEBPZ, CELF4, CEND1, CEP164, CEP55, CEP85, CEP97, CERS6, CFAP100, CFAP206, CFAP36, CFAP58, CFAP65, CFTR, CGGBP1, CHERP, CHI3L1, CHLSN, CHMP6, CHN1, CHST3, CHSY1, CHTOP, CKAP4, CKB, CLCC1, CLCN6, CLDN5, CLEC2L, CLEC7A, CLHC1, CLIC4, CLIC6, CLMN, CLNS1A, CLPB, CLPTM1L, CLRN1, CMSS1, CNN1, CNNM1, CNNM2, CNOT4, CNTN1, CNTN4, CNTNAP4, CNTNAP5, COG4, COG5, COG7, COL11A2, COL20A1, COL24A1, COL26A1, COL4A3, COL7A1, COL8A1, COLEC10, COMP, COMTD1, CORO7, COX15, COX7A2, COX7B2, COX7C, CPEB2, CPLANE2, CR2, CREB1, CREBBP, CREBRF, CRELD1, CRIM1, CRKL, CRMP1, CRTC1, CRYBB1, CRYBB2, CSF3R, CSNK1A1, CSRNP1, CSTF3, CSTPP1, CTIF, CTNNA1, CTNNA2, CTNND2, CTSZ, CTTNBP2, CUEDC1, CUL3, CUTA, CUX1, CUX2, CWF19L2, CXXC1, CYB561, CYB5R5, CYFIP1, CYLD, CYP1B1, CYP20A1, CYP26B1, CYP27A1, CYP27B1, CYP7B1, CYSTM1, CYTH3, DAB1, DAXX, DAZAP1, DBI, DBNDD1, DBR1, DCAKD, DCC, DCLK2, DCLRE1A, DCTD, DCTN1, DCTPP1, DCUN1D1, DDIT4, DDR1, DEF6, DEFB118, DENND1C, DENND2C, DENND2D, DENND3, DENND5B, DESI1, DFFB, DGCR2, DGKD, DGKQ, DGKZ, DHRS2, DHRS7, DHX15, DHX35, DIDO1, DIP2C, DIPK1A, DIS3, DIXDC1, DKK3, DLC1, DLGAP2, DLK2, DLX5, DMKN, DNAAF11, DNAAF5, DNAH17, DNAJB1, DNAJB6, DNAJB8, DNAJC13, DNAJC2, DNAJC7, DNMT3A, DNTTIP2, DOCK6, DOK7, DOP1A, DOT1L, DPF3, DPM3, DPY19L4, DPYSL2, DRAM1, DRC5, DRD4, DRGX, DSTYK, DUXA, DYDC2, DYNC2I1, DYNLL1, DYNLT5, DZIP1L, E2F3, EBF3, ECE1, EDNRB, EEPD1, EFCAB12, EFHB, EFHC1, EFNA2, EFNA5, EFNB2, EGFL8, EGLN1, EGR2, EHBP1, EHD4, EHMT1, EIF2B2, EIF2B5, EIF3L, EIPR1, ELAVL1, ELF5, ELOF1, ELOVL6, EMX1, EN2, ENHO, ENOX1, ENTPD3, ENTREP1, ENTREP2, EPB42, EPHA7, EPHB2, EPHX3, EPM2AIP1, EPN1, EPOP, EPPK1, ERBB4, ETV1, ETV2, EVI5L, EVX2, EXO5, EXOC2, EXPH5, EYA1, EYA4, F2, F3, FABP2, FAM162B, FAM180A, FAM181A, FAM184A, FAM219B, FAM241A, FAM24B, FAM53A, FAM76A, FANCD2OS, FANCM, FARP1, FAT1, FAT3, FBLIM1, FBLN2, FBN1, FBRSL1, FBXL17, FBXL19, FBXL4, FBXL7, FBXO17, FBXO27, FCHSD2, FCN3, FCRLB, FES, FFAR2, FGF18, FGF3, FGF9, FGFRL1, FGR, FIBP, FITM2, FKBP10, FKBP5, FKBP8, FLNC, FLRT2, FLT4, FLYWCH1, FMN2, FN3K, FNDC1, FOXC2, FOXF2, FOXJ1, FOXK1, FOXM1, FOXN3, FOXR1, FRMD4A, FUBP1, FUS, FZD3, GAA, GAB2, GABBR1, GABRB1, GABRB3, GADD45GIP1, GALNS, GALNT2, GALNT6, GALNT9, GALR1, GANAB, GANC, GAP43, GAREM1, GARRE1, GASK1A, GATA2, GCLC, GCM2, GFI1, GFM1, GFOD2, GGA2, GHR, GHSR, GJA10, GJA5, GJB4, GJC2, GKN2, GLCCI1, GLIPR1L1, GLT1D1, GMDS, GNAI2, GNB1, GNB1L, GNB5, GNG12, GOLGA7, GPA33, GPANK1, GPC6, GPR108, GPR132, GPR160, GPRIN3, GPX6, GRAMD1A, GRAMD1B, GRAMD2A, GRAMD2B, GREB1, GRHL3, GRID2, GRIK2, GRIN1, GRIN2D, GRIP2, GRK4, GRK7, GRM6, GRTP1, GSDME, GSTZ1, GTF2H4, GUCA2A, GUCY2C, GXYLT1, GXYLT2, H2AC25, H4C5, HACD2, HAPLN1, HCN1, HDAC4, HDGFL1, HDIP1, HECTD3, HEG1, HERC2, HES6, HES7, HEY2, HHEX, HIBADH, HIC2, HINT1, HIP1R, HIPK3, HJURP, HK1, HLA-DOA, HLA-DOB, HLA-DQB2, HLA-E, HMGB2, HMX3, HNF4A, HNRNPUL1, HOXB4, HOXC4, HOXD10, HOXD13, HP, HPSE2, HS2ST1, HS3ST3B1, HS3ST4, HSH2D, HSP90AA1, HSP90AB1, HSPD1, HSPG2, HTATIP2, HTRA1, HTRA3, HTRA4, ICE1, ICE2, IDH3B, IER3, IFIH1, IFNG, IFT57, IFT81, IFT88, IGFBP1, IGFBP5, IGSF21, IHO1, IL16, IL17C, IL17D, IL17RD, IL1RAP, IL26, IL34, ILDR1, ILF2, INHBA, INO80C, INPP5A, INS-IGF2, INTS3, IP6K1, IPPK, IQSEC3, IRS2, ISG15, ISL2, ITGA4, ITGB2, ITGB5, ITGB8, ITIH2, ITLN2, ITM2B, ITPKB, ITPR2, ITPRIP, JAG2, JAK1, JAML, JARID2, JCAD, JMJD7, KAT2A, KAT2B, KAT6B, KATNBL1, KATNIP, KCNA5, KCNH1, KCNH2, KCNIP1, KCNIP2, KCNK10, KCNK12, KCNK5, KCNK6, KCNMB2, KCNMB4, KCNQ1, KCNQ2, KCNQ4, KCNT1, KCTD12, KCTD18, KDELR2, KDM4B, KIAA0319, KIAA0825, KIAA1217, KIF21B, KIF24, KIF26A, KIF26B, KIFBP, KIFC3, KISS1R, KL, KLF11, KLF16, KLF3, KLHDC4, KLHDC7B, KMT2C, KNDC1, KRI1, KRT2, KRT20, KRTAP4-3, KRTAP9-3, KY, L3MBTL3, LAG3, LAMA4, LAMB2, LAMP1, LARP1, LARP6, LARP7, LCE1C, LDB2, LECT2, LEPR, LEPROT, LFNG, LGALS12, LHFPL2, LHFPL3, LIAS, LIMA1, LIPE, LMO1, LMX1A, LONP1, LOXL1, LPAR5, LPCAT1, LPIN1, LPO, LRAT, LRCH1, LRCH3, LRFN1, LRIG3, LRP5, LRR1, LRRC75B, LRRC8D, LRRCC1, LRRFIP2, LRRN1, LSP1, LTBP3, LTC4S, LTN1, LUC7L3, LUZP1, LY86, LYSMD2, LYSMD4, M6PR, MACC1, MACIR, MACROD1, MACROH2A1, MAD1L1, MAEA, MAGI1, MAN1C1, MAP3K3, MAP3K7, MAP3K8, MAP4, MAP7, MAPDA, MAPKAPK2, MARK4, MARVELD1, MAST4, MASTL, MATN2, MATN4, MBTPS1, MC1R, MCC, MCF2L, MCL1, MCM10, MCM3, MCMBP, MCOLN2, MCPH1, MCTP1, MCTP2, MEAF6, MEAK7, MED30, MEF2D, MEI1, MEIS1, MEIS2, METRN, METTL16, MFSD2A, MGA, MGAT3, MGMT, MGRN1, MIA2, MICALL2, MINAR1, MINDY1, MITF, MLXIP, MMEL1, MMP14, MMP28, MOB1A, MOBP, MOCS2, MORF4L1, MPHOSPH8, MPRIP, MRE11, MREG, MRPL47, MRPL52, MRPS16, MRPS27, MRPS9, MRTFB, MSI1, MSI2, MSLN, MSR1, MTA1, MTCL2, MTERF2, MTERF3, MTFP1, MTG2, MTHFD1L, MTMR10, MTMR7, MTR, MTX1, MTX2, MUC1, MUC21, MX1, MYBPHL, MYDGF, MYF5, MYH14, MYH9, MYL1, MYLK, MYO18A, MYO1C, MYO3A, MYO7B, MYOM2, MYOZ1, MYT1L, NAA16, NADSYN1, NAF1, NAGA, NAPRT, NAV1, NAV2, NCAPD2, NCOA6, NCOR2, NDRG4, NDST1, NDST4, NDUFA10, NDUFAF1, NDUFAF7, NDUFC2, NDUFS3, NDUFV3, NECTIN1, NECTIN2, NEFH, NEFL, NEK2, NELFA, NES, NEU1, NEURL1, NFATC1, NFATC4, NFIA, NFIC, NFKB2, NGLY1, NIBAN1, NIPBL, NKAPL, NKPD1, NLRP8, NMB, NMNAT2, NMUR1, NOL6, NOL8, NOS1, NOTCH1, NOTCH4, NOTO, NOVA2, NOX4, NPAP1, NPAS3, NPAT, NPS, NPTN, NPTX1, NPTXR, NPY2R, NR1D1, NR2C2AP, NR2E1, NR3C1, NR4A2, NR5A2, NR6A1, NRF1, NRG2, NRXN1, NRXN2, NSF, NTM, NTN3, NUAK2, NUCB2, NUCLEOLIN, NUDT1, NUDT16L1, NUDT22, NUDT7, NUP133, NUP205, NUP210, NXN, NXPH4, NYAP1, OAZ2, OGDHL, OGG1, OLIG1, OMP, ONECUT3, OPCML, OPRD1, OPRK1, OR10A2, OR2AG2, OR2L13, OR4D11, OR4D2, OR51F1, OR5A2, OR7A17, OR7C1, ORC2, OSBPL10, OSBPL5, OSCAR, OTOP3, OTP, OTUD4, OTULIN, OTX2, OXR1, P2RX1, P2RY6, P4HA1, P4HTM, PAK6, PALMD, PAM, PANK4, PARD3, PARD3B, PARL, PARM1, PARP16, PARP6, PARVG, PAX2, PAX5, PAX6, PAX7, PAX8, PBK, PBX1, PCBP2, PCDH9, PCDHB16, PCDHB4, PCDHGA2, PCDHGA4, PCDHGB1, PCGF3, PCYOX1, PDCD10, PDE10A, PDE12, PDE2A, PDE4A, PDE4D, PDE6B, PDE7B, PDGFA, PDLIM3, PDLIM5, PDP1, PDZRN3, PEBP4, PEDS1, PELI3, PEPD, PER2, PFDN6, PFKL, PFKM, PFKP, PGAM1, PGCKA1, PGLYRP2, PGLYRP3, PGS1, PHACTR1, PHAX, PHF14, PHF19, PHLDB1, PHYH, PIEZO1, PIGG, PIGN, PIGV, PIK3C2B, PIK3R1, PIK3R3, PIM1, PIP, PITPNM2, PITX1, PKDREJ, PKLR, PKN1, PLA2G4E, PLAUR, PLBD1, PLEKHA2, PLEKHA6, PLEKHF1, PLEKHG5, PLEKHO2, PLK5, PLOD3, PLPP5, PLPP6, PLPPR1, PLS1, PLXNA4, PMAIP1, PMF1, PMFBP1, PMP22, PMVK, PNPLA3, PNRC1, PODNL1, POFUT2, POFUT4, POGK, POLN, POLR1D, POLR1F, POLR1H, POLR2G, POLR3F, POMGNT2, POPDC1, POU3F1, POU3F2, POU6F1, POU6F2, PPCDC, PPEF2, PPIL4, PPM1B, PPP1R13L, PPP1R14B, PPP1R9B, PPP2R2A, PPP2R2D, PPP2R3C, PPP2R5D, PPP4R4, PPT2, PPTC7, PRCP, PRDM12, PRDM16, PRDM2, PRDM5, PRELP, PREP, PRICKLE1, PRKACB, PRKAG2, PRKAR1B, PRKCE, PRKCZ, PRKG1, PRMT8, PRR11, PRR5, PRR7, PRRC2A, PRRG4, PRRT4, PRRX1, PRRX2, PRSS23, PSENEN, PSMB1, PSMB8, PSMD14, PSMD9, PSMG1, PSTPIP2, PTBP1, PTGDR, PTGDR2, PTGDS, PTGFRN, PTGS1, PTK7, PTMA, PTP4A1, PTPN12, PTPN21, PTPN23, PTPRB, PTPRE, PTPRF, PTPRG, PTPRJ, PTPRM, PTPRN2, PTPRO, PTPRS, PUM2, PUS7, PWP2, PXMP2, PYCR3, PYROXD1, R3HDM1, RAB11FIP1, RAB11FIP3, RAB27B, RAB3IP, RAB40B, RAB4A, RAB5C, RAB7A, RABEP2, RAD23B, RAD51B, RAE1, RAET1G, RALYL, RANBP1, RAP1B, RAP1GAP2, RAPGEF3, RAPGEF4, RAPGEF5, RARA, RARG, RARRES2, RASGEF1A, RASSF1, RASSF3, RAVER1, RB1, RBFOX3, RBM14, RBM33, RBM38, RBM39, RBM42, RCAN3, RCHY1, RD3, RDH10, RDH14, RECQL5, REEP3, RELT, REPS1, RER1, RERE, RET, RFC1, RFLNB, RFTN1, RFX2, RFX4, RGL2, RGS7, RGS7BP, RHBDD1, RIC1, RIMBP2, RIMS3, RIN1, RING1, RIT2, RMP64, RNASE9, RNASEH2B, RNF11, RNF186, RNF19A, RNF216, RNF220, RNF39, RNF4, RNF40, RNFT2, RNGTT, RNH1, RNPEPL1, ROBO3, ROGDI, RPH3AL, RPL10L, RPL38, RPL39L, RPL7, RPS12, RPS6, RPS6KA2, RPUSD3, RRAGC, RREB1, RTN2, RUBCN, RUFY3, RUNX1, RYBP, RYR2, S100A5, S1PR2, S1PR4, SAMD13, SAMD4A, SAPCD1, SATB2, SCAF11, SCARA3, SCARB2, SCARF2, SCD, SCD5, SCFD2, SCHIP1, SCN3B, SCO2, SCP2, SCRT2, SCYL2, SDHC, SDK1, SDS, SEC13, SEC14L1, SEC23A, SELE, SELENOM, SELENOP, SELENOV, SEMA3B, SEMA4A, SEMA4C, SEMA4D, SEMA6D, SERBP1, SERP2, SERPINA6, SETD1A, SETD1B, SETD7, SF3A2, SFRP1, SFXN2, SGCD, SGCE, SGMS1, SGTA, SH2B2, SH2D7, SH3PXD2B, SHANK2, SHISA6, SHQ1, SHROOM1, SHTN1, SIGIRR, SIK1, SIK2, SIM2, SIN3B, SIRAL2, SIRT5, SIVA1, SIX5, SKI, SKOR1, SLA2, SLC12A7, SLC16A11, SLC17A2, SLC17A4, SLC19A3, SLC1A2, SLC1A5, SLC22A23, SLC22A4, SLC24A1, SLC25A21, SLC25A22, SLC25A25, SLC25A37, SLC25A46, SLC27A1, SLC29A1, SLC2A12, SLC35A1, SLC35C1, SLC35F3, SLC38A2, SLC39A10, SLC39A4, SLC44A5, SLC45A3, SLC45A4, SLC4A11, SLC5A7, SLC6A12, SLC6A17, SLC6A18, SLC6A5, SLC71A1, SLC7A1, SLC7A13, SLC7A6, SLC8B1, SLCO3A1, SLCO4A1, SLIT1, SLIT3, SLITRK5, SLMAP, SLTM, SLX4IP, SMAD3, SMARCA5, SMARCC1, SMG6, SMIM20, SMIM7, SMIM8, SMOC2, SMTNL2, SMYD3, SNRNP27, SNRPB2, SNRPN, SNTG2, SNX24, SNX27, SNX29, SNX31, SOD1, SORBS2, SORCS2, SORL1, SORT1, SOX21, SOX4, SOX7, SP1, SPACA7, SPAG17, SPAG9, SPATA12, SPATA20, SPDYA, SPIN1, SPINT2, SPMIP3, SPNS1, SPRYD3, SPSB4, SPX, SQLE, SRC, SREBF1, SRI, SRPRA, SRPRB, SRRM3, SRSF1, SS18L1, SSBP3, SSR2, ST18, ST3GAL3, ST6GALNAC2, ST6GALNAC5, ST8SIA1, ST8SIA2, STAC2, STARD4, STARD5, STARD7, STAT3, STIL, STIM2, STK11, STK11IP, STK17A, STK24, STK25, STK3, STK32C, STN1, STON2, STOX2, STRIP1, STX6, SUGCT, SUMF1, SUN1, SUPT20H, SUSD6, SV2B, SVIL, SYNE1, SYNPR, SYNRG, SYTL2, TAC4, TACC1, TADA1, TAFA4, TAP2, TARS1, TASP1, TBC1D14, TBC1D19, TBC1D22A, TBC1D4, TBC1D7, TBCD, TBKBP1, TBXA2R, TCAP, TCERG1, TCERG1L, TCF25, TCF7, TCF7L1, TCP11L1, TDRD6, TEAD1, TEC, TECTA, TEDC1, TELO2, TENM4, TENT2, TENT4A, TESC, TESMIN, TEX35, TFAP2E, TFF2, TFPI, TGFB2, TGFBR2, TGFBR3, TGM6, THAP5, THRA, THSD1, TIE1, TIFA, TIGD1, TIMM17A, TIMM50, TINAGL1, TJP1, TLE6, TMBIM6, TMCO4, TMEM109, TMEM115, TMEM121B, TMEM132C, TMEM132D, TMEM161B, TMEM181, TMEM217, TMEM222, TMEM254, TMEM256, TMEM26, TMEM39B, TMEM43, TMEM65, TMEM72, TMEM80, TMEM97, TMX2, TNFRSF10B, TNFRSF11A, TNFRSF18, TNFRSF1A, TNFRSF1B, TNFRSF4, TNIP3, TNN, TNNC2, TNNI1, TNPO1, TNRC18, TNS1, TNXB, TOLLIP, TOM1L2, TOP1MT, TPM3, TPPP, TRAPPC13, TRAPPC9, TRDMT1, TREML2, TRIB3, TRIL, TRIM10, TRIM15, TRIM2, TRIM31, TRIM33, TRIM34, TRIM42, TRIM62, TRIP6, TRPA1, TRPM4, TRPV1, TRRAP, TSC2, TSHR, TSLIG3A, TSLIG3C, TSNARE1, TSNAXIP1, TSPEAR, TSPO, TTC23L, TTC29, TTC36, TTLL8, TUBA8, TULP1, TULP4, TXNDC8, TXNIP, TXNRD1, UAP1L1, UBA52, UBE2G1, UBE3A, UBQLN1, UBR7, UBXN1, UGDH, ULK4, UNC5B, UNCX, UNG, UNK, UPP1, UQCC2, UQCR10, UQCRQ, USO1, USP10, USP13, USP20, USP22, USP42, USP47, USP50, UST, UTP15, UVSSA, VAMP1, VAMP3, VARS2, VCL, VCP, VCPIP1, VDR, VENTX, VGLL4, VIPR2, VPS13B, VPS13D, VPS18, VPS26C, VPS33B, VPS37B, VPS50, VPS9D1, VWA7, VWA8, VWF, WASF2, WBP4, WDR19, WDR25, WDR27, WDR3, WDR33, WDR37, WDR54, WDR64, WIPF2, WIZ, WNT10A, WNT3, WNT5B, WNT7B, WWC1, XKR5, XKR6, XPO1, XPR1, XRCC4, YTHDF1, YTHDF2, YWHAH, YWHAQ, ZBED4, ZBTB12, ZBTB14, ZBTB18, ZBTB2, ZBTB26, ZBTB40, ZBTB47, ZBTB8B, ZBTB9, ZC3H11A, ZC3HC1, ZCCHC24, ZCCHC3, ZCCHC4, ZDHHC14, ZEB1, ZFAND2A, ZFP36L2, ZFP37, ZFP57, ZFP90, ZFPM1, ZFR2, ZFYVE28, ZIC4, ZIC5, ZMAT4, ZMIZ1, ZNF12, ZNF136, ZNF148, ZNF202, ZNF239, ZNF251, ZNF263, ZNF264, ZNF282, ZNF285, ZNF311, ZNF331, ZNF33B, ZNF346, ZNF347, ZNF395, ZNF398, ZNF428, ZNF441, ZNF45, ZNF467, ZNF488, ZNF503, ZNF566, ZNF572, ZNF580, ZNF610, ZNF624, ZNF638, ZNF652, ZNF670, ZNF708, ZNF771, ZNF776, ZNF862, ZNRF3, ZSWIM4
